Paper: PMC4784286
Source: Rummagene, which extracts columns of genes from supplementary tables. Genes are given as human symbols even where the study used another organism, and not in the table's order.

Column: 12936_2016_Article_1189.nxml--Gene
Caption: A total of 215 probes representing 1**3**  Significant genes differentiating between severe and uncomplicated malaria at the acute illness (function designated by Ingenuity Pathway Analysis)MB21D1SAMSN1PLBD1MKRN1PSMF1HEMGNKREMEN1FPR2BCL6HSPA6CCR2WNK1HLA-DPA1SOS1GNLYTMEM165EIF5AC14orf45ITGAMBPGMFECHIRAK3DUSP1FOSTLR8FOSL2SRRDNLRC4MS4A6ADUSP3EGLN1STEAP4
Genes (32): BBOF1, BCL6, BPGM, CCR2, CGAS, DUSP1, DUSP3, EGLN1, EIF5A, FECH, FOS, FOSL2, FPR2, GNLY, HEMGN, HLA-DPA1, HSPA6, IRAK3, ITGAM, KREMEN1, MKRN1, MS4A6A, NLRC4, PLBD1, PSMF1, SAMSN1, SOS1, SRRD, STEAP4, TLR8, TMEM165, WNK1

Column: 12936_2016_1189_MOESM7_ESM.docx-0-Gene; 12936_2016_1189_MOESM3_ESM.docx-4-Gene
Genes (5): CCR2, CD163, CLEC4D, NAIP, TLR2

Column: 12936_2016_1189_MOESM3_ESM.docx-1-Gene; 12936_2016_1189_MOESM4_ESM.docx-0-Gene
Genes (148): ABCG2, ACER3, ACSL1, ADGRG3, AHSP, ANK1, ANKRD22, ASPRV1, BBOF1, BCL11B, BCL6, BMP2K, BMX, BNIP3L, BPGM, C1QA, C1QB, C1QC, C3orf62, C9orf78, CA1, CCR2, CCR5, CD163, CD46, CEBPD, CGAS, CLEC4D, CLEC5A, CNIH4, CPD, CR1, CR1L, CREB5, CTLA4, CXCR2, CXCR6, CYP1B1, DHRS9, DMXL2, DNAJC6, DUSP1, DUSP3, DYRK3, EGLN1, EIF5A, ENPP2, EPB41, EPB42, ERLIN1, FAXDC2, FCHO2, FECH, FKBP5, FNDC3B, FOS, FOSL2, FOXO3, FPR2, GASK1B, GCLC, GK, GLRX5, GMPR, GNLY, GPR146, GPR27, GYPA, GYPB, GZMB, HEMGN, HGF, HLA-DPA1, HLA-DQB1, HSPA6, HYCC2, IL18R1, IL1R2, IRAK3, ISCA1, ITLN1, KCNJ15, KCTD12, KIF1B, KLF1, KREMEN1, KRT1, MAN1C1, MARCHF8, MCTP2, MGAM, MKRN1, MPP1, MS4A6A, NAIP, NLRC4, NMT2, OLAH, OR2W3, OSBP2, PBX1, PDK2, PIGC, PIK3AP1, PITHD1, PLBD1, PLSCR1, PPP1R3B, PRDX2, PRRG4, PSMF1, PSTPIP2, RAB1A, RBM47, RC3H1, SAMSN1, SELENBP1, SIPA1L2, SKAP2, SLAMF8, SLC2A1, SLC4A1, SMIM24, SNCA, SOS1, SRRD, STEAP4, TACC1, TBCEL, TCP11L2, TIFA, TLR2, TLR4, TLR8, TMEM165, TNS1, TRIM10, TSPAN5, UBE2D1, UBE2O, VCAN, WDFY3, WDR26, WNK1, XK, YOD1, ZNF200, ZNF23
